Paper: PMC3907061
Source: Rummagene, which extracts columns of genes from supplementary tables. Genes are given as human symbols even where the study used another organism, and not in the table's order.

Column: 1742-4690-10-104-S5.xls-Sheet1-Unnamed_2
Caption: by the University of Utah core facility. siRNA sequences are provided in Additional file **5**  Additional file 5: Table S1siRNA sequences used in this study  Click here for file
Genes (12): TSG101, CHMP3, CHMP2B, CHMP2A, CHMP6, VPS25, CHMP4A, VPS4A, CHMP4B, VPS4B, PDCD6IP, CHMP4C
